Gene lists read by software from the paper's tables and supplementary files (Rummagene). Names were converted to human gene symbols, whatever the organism studied; row order is not kept.

Genes (52): AIM2, CCL13, CCL18, CCL2, CCL5, CCR1, CCR2, CCR3, CCR4, CCR5, CCR7, CCRL2, CDC73, CFL1, CGAS, CREBBP, CTR9, CXCL10, CXCL17, CXCL8, CXCR2, CXCR4, DOCK8, GNAI1, GRK2, IFIH1, IFNAR1, INPP5D, INPPL1, IRF3, IRF7, JAK1, JAK2, LEO1, MAP1LC3B, NLRC3, PAF1, RHOA, RIGI, RIPOR2, SPN, STAT1, STAT2, TANK, TBK1, TICAM1, TNFAIP6, TRAF3, TRIM6, TUFM, YTHDF2, YWHAB
Column: pone.0326027.s005.pdf-0-STING1

Genes (53): ACKR1, ACKR2, ACKR3, ACKR4, CCL1, CCL14, CCL15, CCL16, CCL17, CCL19, CCL20, CCL21, CCL22, CCL23, CCL24, CCL25, CCL26, CCL27, CCL28, CCL3, CCL3L1, CCL3L3, CCL4, CCL4L1, CCL4L2, CCL7, CCL8, CCR10, CCR8, CCR9, CKLF, CRLF1, CX3CR1, CXCL11, CXCL13, CXCL14, CXCL16, CXCL2, CXCL3, CXCL5, CXCL6, CXCL9, CXCR1, CXCR3, CXCR5, CXCR6, SOCS3, TAFA1, TAFA2, TAFA3, TAFA4, TAFA5, XCR1
Column: pone.0326027.s005.pdf-1-CCR6

Genes (51): ABCB5, BUD23, C1QTNF4, CGAS, CISH, CLNK, CNTFR, CRLF2, CRLF3, CSF2RB, CYTL1, GLYR1, HMGB1, IFIH1, IK, IKBKB, IL17D, IL1B, IL2RG, INAVA, INPP5D, IRF3, IRF8, JAK1, JAK3, LCP2, MAVS, MYD88, NFATC2IP, NLRP1, NLRP6, NLRP9, PTGS2, SCIMP, SH2B2, SOCS1, SOCS2, SOCS4, SOCS5, SOCS6, SOCS7, STAT1, STING1, TASL, TICAM1, TLR4, TLR5, TMEFF2, XCL2, YWHAQ, ZFP36
Column: pone.0326027.s005.pdf-2-CLCF1

Genes (25): AIM2, BUD23, CCL15, CCL23, CD163, CDK9, DHX9, FCGR2B, GFI1, IKBKB, IKBKG, KEAP1, MAP4K2, MAPK14, NLRP1, NLRP3, NLRP6, NLRP9, NR1D1, RIPK1, RIPK2, SLPI, TFEB, TICAM1, TLR6
Column: pone.0326027.s005.pdf-3-PTGS1

Paper: PMC12200850
